Source: Rummagene, which extracts columns of genes from supplementary tables. Genes are given as human symbols even where the study used another organism, and not in the table's order.

Genes (194): FBLN1 DACT3 SMOC2 MSRB3 RFC3 MATN2 CCDC80 UBE2T FABP4 ABCA8 CALD1 CBX6 VIP MRGPRF SLC22A17 PLAC9 MELK FXYD6 RAD51AP1 ISL1 SFRP1 CKB PTTG1 CDC25A SYNPO2 RGMA TCEAL2 SETBP1 KIF14 MGP RAI2 PRICKLE1 CDCA2 SEMA3E LMNB1 CCL20 CASQ2 OGN TMEM47 ZSCAN18 BOC PLK4 KCNMA1 SLPI NR2F1 COL14A1 SHISA3 JAM2 MFAP4 SORBS1 PRELP BARX1 CACNA1H SLCO4A1 AHCYL2 SPARCL1 FCER1A PPP1R3C GREM1 RNF150 NDN MCM2 PTGIS ELN TMOD1 FLNC PPP1R14A GPBAR1 PNCK CLIP3 ACTG2 ANGPTL1 CHRDL2 PALM CILP CHRDL1 CPE CYBRD1 PDLIM3 ATP1A2 PHLDA1 FERMT2 SEMA6A LMOD1 PSAT1 KIF11 SCARA3 UHRF1 PODN SLC27A2 ADH1B SGCA HAND2 JPH2 SOD3 C7 APOD TACR2 RBPMS2 EFEMP1 SLCO2A1 ITIH5 MYOC RSPO3 SERPINE2 HMMR MYH11 MN1 LIMS2 SMYD1 CENPN PBK AOC3 CGNL1 STON1 NCAPG2 SFRP2 MMP12 RERG SSPN NRXN2 SCRG1 KCNMB1 REEP1 CTSG SPC25 MYL9 SRPX TMEM100 HSPB8 TAGLN ABI3BP TPM2 JAM3 PTGER1 CCL21 KRT16 PGM5 NEXN CRYAB KRT80 NCAPG SFRP4 CHEK1 ADCY5 FRZB CSRP1 GYPC MYOM1 OMD RCAN2 RRM2 NMU FAM107A DPYSL3 THBS4 GTSE1 MAMDC2 KRT17 PLN MYLK LAMC2 CPXM2 DES HSPB6 C14orf132 DTL CLDN5 NUSAP1 SPON1 ACTA2 GPC3 CDCA8 FBLN5 KIF2C CYP1B1 FHL1 CHAC1 CNN1 CENPE COL8A1 INMT SLIT2 A2M BEX1 GNAO1 HSPB7 ADAMTS8 MFAP5 KIF4A SEC23B COX7A1 FOXF1 SERPINF1
Column: mmc1.xlsx-Sheet1-id

Paper: PMC10878937
